Paper: PMC5333433
Source: Rummagene, which extracts columns of genes from supplementary tables. Genes are given as human symbols even where the study used another organism, and not in the table's order.

Column: 12881_2017_382_MOESM1_ESM.docx-1-Gene
Genes (14): ARSD ATXN3 CEBPA EP400 GPRIN1 HAVCR1 IFI27 KRTAP4-5 MAML3 MRPL18 NEFH OR2T35 PCSK5 TMPRSS13
